Paper: PMC9827562 (part 3 of 5)
Gene lists read by software from the paper's tables and supplementary files (Rummagene). Names were converted to human gene symbols, whatever the organism studied; row order is not kept.

Column: EMBR-24-e55345-s005.xlsx-ARIDA-ARIDB-mock-Unnamed_8
Caption: gradient gel, visualized by silver staining, and subjected to MuDPIT analysis (Fig 2A; Dataset **EV2**)  Dataset EV2  Click here for additional data file
Genes (1725): ZNF629 SLC1A5 RAB1A CCDC39 UBXN4 NSUN5 DCAKD NDUFA12 RAB5IF HNRNPK SNRNP40 NOSIP YWHAZ XRCC5 EIF4B PIP4K2A DDX41 HMGB1 EWSR1 SLC35E1 TRA2B MCEE WDR75 METTL13 SLC3A2 LSM14A HLA-C MLEC MARS1 CCNK CD2BP2 PRPF8 DSP YWHAE HSD17B12 B3GAT3 JAGN1 CLN6 SNAP23 ELMOD2 RAB6A CPT2 PNO1 SLC27A4 BCL7A FLOT1 INTS3 CTNND1 TOR1AIP1 PGRMC1 CPSF1 SEC13 RPL11 ZBED4 RPS24 DDX5 BSG HACD2 TRPS1 HDAC1 NUP50 PDIA3 PTK7 CYP51A1 PDK3 EMC8 DSC1 SBDS MT-ATP8 BRIX1 TMA7 DKC1 SCCPDH LUC7L TPR FKBP8 PRCC SART1 GGH AGPAT1 COMT LMNB1 CDV3 TMEM70 MYO5A KHSRP SNRPB NUDT21 RCC2 S100A7 PPIG VAMP8 SDF2 OXA1L SCD NELFE EIF3L COX11 POLDIP3 MCM5 TGFB1I1 SMN1 HADH PRP4K ACTC1 DTD1 IMPDH2 EIF4H SREK1 CLPX CAD SLC39A7 NUP214 NUP160 SENP1 CDK2 PSIP1 SNIP1 NOC3L CISD2 RBM39 PIGT SF1 NDUFA7 RPL23 NNT CBX5 FDPS ARF6 PRMT5 UQCRC1 NSDHL POR TMEM209 THOC6 SLC29A1 EPCAM RAP1A BAG6 PCYOX1 THRAP3 GLUD1 SERPINH1 NRM RPS18 PSMD3 TRIM27 GOSR1 FLNA CLGN EMC9 H1-4 SF3B4 SSR2 RPL3 PSAP CALM2 ABHD12 FKBP3 NDUFS8 NCLN PRRC2B AIDA RPL7A RTN4 HDGF LGALS3BP MAP4 SRRM1 DAZAP1 GTF2H1 PTPN13 CDK12 STAMBP PRPF3 PFKL LMNB2 UTP20 DDX1 CSRP2 ZC3H4 MYL6 POLR2B VDAC3 HMGA1 SCAF4 NAT14 SNRPA BCLAF1 SKIC8 NIPSNAP2 PEG10 TSPO TGM3 CDK9 HSD17B7 SP1 H1-10 VDAC1 FOXC1 NSRP1 C11orf58 KDELR2 MPC2 MOGS DARS2 ELOVL5 NOP58 HNRNPH2 CBX3 BANF1 TMEM165 HMOX2 ADD3 CWC22 KARS1 SNRPB2 STOM DLAT ADNP BRSK1 MRPL41 ECSIT PRKDC CPNE3 EFHC2 SUMO4 C6orf47 PLRG1 VCP LMAN1 H4C12 RPN1 SS18L1 SDHA CD276 SPTAN1 MCM4 NPC2 CPSF6 TMED10 PRMT1 SARS2 RPL27 CDK1 SNRPD1 SCARB1 TAF5 TMBIM6 MUS81 ZNF281 ATP5F1B ACADM KIF22 IARS1 ACTB SUGP1 SMARCD2 COX7A2 TFIP11 CPSF2 LDHB ZNF24 TCOF1 ERF MAN1A1 HMGN2 RAB11FIP5 PEX10 TBP DDRGK1 YBX1 LIN7A ELOF1 DNAJB6 KPNB1 MAVS TOMM22 CYB5A MPLKIP AP2B1 HSPA8 SNRPD2 EBP GTF2E1 SMARCC2 UBE2S ASAP2 GNG5 DHX16 ECHS1 EDC3 USP14 STX17 DDX21 KIF2A SLC33A1 RBM10 VEZF1 DCDC2C DNMT1 RFC5 GNAI2 TMEM256 TRIM63 NSUN2 RAB11FIP1 EZR GNE POLR1A TUBA1A CDS2 ZC3H15 ACTA2 LONP1 OCIAD1 SNRPC TRIR MRPL32 RAB12 MYO6 PCDHGC4 PCID2 EEF2 PRPS2 VAMP7 RALBP1 BAIAP2L1 HIRIP3 ACADSB PSMC1 B2M AGPS ICMT EFHD1 RFC4 RHOT1 ATP5PB SPCS3 CCDC50 AP1M1 GNL1 MRPL50 NTHL1 ACIN1 TIMM8A TPX2 TMEM43 NBAS SFSWAP TEX2 TAMM41 YIPF5 RPLP2 HIGD1A DDX6 POLR2G SDHC RAB35 ALCAM PHF3 NDUFS1 TMEM11 MTIF2 TMPO RIOK1 ESF1 SARNP SLC7A6 F11R NUCKS1 HNRNPM VAPA COX4I1 CHI3L2 SLC25A20 EIF3M HNRNPC OAT SMARCA4 ATAD3C RAVER1 RTL5 PPP1CB ARK2N SRPRB ATAD2B HACD3 CSTF2 SEC11A PCM1 ERH TAF9B AK4 RBM3 TUBA1B HNRNPA2B1 NOB1 ALG9 CWF19L2 ATP2A2 LRPAP1 LLGL1 DARS1 DMAC1 OCIAD2 EIF3I EEF1A1 SLC25A5 NDUFA13 WDR70 FBL RFC3 ARHGAP5 HNRNPH1 MMAB RBFOX2 DNAJC13 TJP2 CAND1 CCDC134 CANX H2BC21 H3C4 EDF1 FUBP1 AP3S1 TM9SF4 ZDHHC17 PLCB3 PSMC2 ATP1B3 SSBP1 MARCKS EIF1AX PPP1CA HMGB3 PUS1 NDUFA10 GNB1 SMO XRN2 ERGIC3 VAPB RPF1 SLC44A1 PDHB CORO7-PAM16 ARGLU1 SYNGR1 SFXN4 COX6B1 NDUFA2 NUP205 MYBBP1A MTCH1 GPATCH8 ZNF638 PDS5B NDUFB4 NELFA SMARCA5 SEC61B COQ8A TCHHL1 CDIPT STOML2 MXRA7 PIP4K2C BTF3 MSH2 CYB5R3 YME1L1 CNBP BAIAP2 SF3B1 RPN2 MRPS35 PRPF38A CISD3 XIRP2 YARS2 ATP5MK GTPBP4 ENO1 LOC102724023 MRPL54 CKAP2 RAB4A RBM26 RCL1 CRTAP SRRT ZNF146 JPH1 ABCB7 RBM15 SLC25A11 KPNA3 ATAD2 DNAJC7 TOMM6 RPL10 NKAP SSRP1 NTPCR PBXIP1 DPF3 PIGQ IDH2 ECH1 RNF138 PSMC5 EIF4A1 TMUB1 MT-CO3 B4GAT1 SP2 H2BC9 RPL9 ATP5MJ FIP1L1 DNAJC3 DDX54 NDUFAF3 CDKN2A DDX56 RRP1 ALDOA UQCRQ PIGK C6orf120 PRPF6 EEF1B2 RRP12 RETREG2 RPS14 EARS2 ALYREF PKM KPNA7 C1QBP ERLIN2 BOP1 EEF1A2 H3C13 MRPS11 NDUFB1 RPL28 ABCF1 DSG1 RAB14 POM121C RAB7A RTN3 TCEA1 PPP1R10 RBM17 KPNA2 NOC2L PARP1 H3-3A RBM7 WWP1 SLU7 CDK11B WFS1 DVL2 CKB PRPF31 UQCRFS1 SUPT16H SERBP1 H2BC5 RPS27 HBS1L EMD EPB41L2 KATNA1 RPLP0 ABCB10 ATP5F1A RPL6 RYBP RHOA ALG1L2 DHX36 GOLGA6L6 NABP2 DCTPP1 PHRF1 MFN2 VAX2 ERCC2 PKN2 RANBP2 PABPC4 PTRH2 YLPM1 PLOD3 TENM3 PDIA6 PPP1R11 CHID1 RSL1D1 GALNT2 CCT2 DYNC1H1 AAAS NUP107 TMED9 PHB1 STX4 GTF2F1 UTP18 PRPF38B SLC27A2 CCT3 TUBB SUB1 CHCHD4 FXR2 PRDX3 BCKDK KDM1A CDC42 SLC25A19 RBM8A WDR6 CSTB ARL1 MCU ATP1A1 TAF6 RPS23 EIF4A3 MYO1C FEN1 EMC7 RPL21 RAB10 DRG1 NELFB MED6 RAB5C NOLC1 GOLGA7 SLC25A3 ARF1 NOMO2 TMEM38B ILF3 THOC5 DNAJC19 CSTA RRP1B AUP1 EPPK1 AIMP2 TIMM21 RPL7 WWP2 MSH6 RBM14 NPC1 IK CNP LCLAT1 NDUFAF4 TIMM8B RBBP7 HADHB SACM1L SBSN G6PC3 TUBB6 TRMT112 MRPL16 EIF3E ZER1 IMMT EIF2B4 GPATCH4 NDUFAF2 ELOB CEP170 SLC25A13 COA1 HCFC1 PPOX TIMM22 TAF4B SF3B3 CERS2 CAPNS1 HBB APOOL MAP4K4 RPL18 FAU CHCHD2 CHCHD1 RPL4 ERP29 TBL2 HM13 ALG5 HEATR1 RPS12 WDR18 PYCR2 TFRC DHRS7 NDUFS4 HLA-B PGRMC2 ARPC3 PUS7 GHITM POLR1F BRD4 NUP210 PTBP1 TARDBP HSD17B4 HNRNPA0 GRN AP2M1 VIM STX3 RAB8A TCP1 TSPAN3 TPI1 RBBP6 AATF B3GALT6 CTTN PDS5A RPA1 ZNF207 GNB2 ALG10B GUF1 CDK5RAP1 FAM133B RPS5 EIF4G1 ERMP1 OSTC TMEM205 CKAP4 POLD1 SLC25A12 SLC25A22 EIF3D XRCC6 SUCLA2 NKRF GFPT1 TMT1A CCT5 H2AC15 PARD3 TMEM33 CASK SF3B5 PCMT1 ATP5IF1 PHF6 THOC3 MTOR PES1 ZMAT2 DHX8 YARS1 TMEM41B MAP2 LPGAT1 UQCRB LENG8 NUP153 MAZ SMARCC1 ENGASE EIF5B ZNF404 RPL27A MRPS12 GPATCH1 SNRPD3 APEX1 GRWD1 SLC25A16 RING1 GTF2F2 PTPN14 MAGI1 KHDRBS1 CHMP2A SCARB2 TMED3 PRXL2A ADPGK ADD1 SLIRP ELAC2 AIFM1 CYP20A1 DPY30 MED27 CXADR GATAD2A NDUFV3 MIA2 TFG SUCLG1 RPS19BP1 DERL2 MCM7 MRPL12 DDX3X SEMG1 METAP1 CERS4 MRPL10 MTX1 RER1 HSPA2 RAB2A TENM2 PKP2 AKAP8 WNT7B SPCS2 DHRS2 NAP1L1 MTREX MSI1 TMTC3 YIPF3 HSP90AB1 ATP5MF USP30 POTEF P4HA2 PTPRF CLTC MT-ND1 PPP2R5C RPS20 MLF2 SPINT2 SUN2 SRSF1 SLC35F6 RAB5A EIF5A CTR9 DHX38 SF3A2 UTP14A ARHGDIA MYH9 DDX17 COPA MTCH2 STEEP1 SNW1 MPHOSPH10 RPUSD3 TNKS2 RPL30 COX6C LSG1 TRIM28 HMGN1 NDUFB10 RAB21 NPM1 SELENON XRCC1 REEP2 TMED7-TICAM2 HMGB2 TUBB4B EMC1 PAXBP1 KDM3B ERAL1 RAB3GAP1 C12orf43 PUF60 NME4 DDX24 BCL7C H2AX CAPN1 BRME1 SLC30A7 TSR1 NOP9 PTPN2 MCCC2 BCL7B WDR48 HNRNPU RPS2 SENP2 GCDH RPL22 EIF3H WAC NDUFA8 MTG1 DROSHA TOMM70 DIDO1 TUBB2B TOMM7 SCAMP2 RTN4IP1 SYNJ2BP-COX16 DDX23 AIMP1 HNRNPA1 POLD2 PDIA4 DPM1 RPS15 TUFM VRK1 DHX15 MAT2A LMNA SURF4 SDE2 POLD3 COMTD1 SMARCD3 TIMM9 CLINT1 SS18 H2AC6 LUC7L2 ACOT9 NDC1 MANF UFL1 MTHFD1 FECH RBM4 POLR2J3 TIMM23 U2SURP LAMTOR1 H2BC8 YTHDF2 RTEL1 KPRP NUP93 TTC39A ERCC3 TFCP2 MSN GNAS TRIM23 TMED4 SLC7A2 RMDN3 PELO RFT1 SNRPA1 LMAN2 CS WDR43 NME1-NME2 NDUFAB1 TAF4 SLC25A17 UBE2J1 CAPS2 TBC1D10B PXMP2 TFAM ACOT8 EEF1G SEC16A CHERP EIF2S1 BCKDHA MATR3 LUC7L3 SLC25A21 DCD CDKAL1 EIF3F GTF2H2 ARL6IP6 CAPZA1 NDUFS5 NDUFS7 FARSA ALB PPIL4 MTRES1 ATAD3A ECI1 TIMM17B PDZD11 SCAF11 NUCLEOLIN ABHD16A DDX39B TMCO1 NMT1 HLA-A RRS1 SHOC2 TMX1 TBL3 M6PR CALR MT-CO2 PSMB4 MAF YY1 TMX2 H2AC18 PSMC4 PELP1 UTP25 HNRNPH3 BAK1 RPL38 SMARCD1 POLDIP2 PLOD1 MED8 CPVL SRSF11 SUPT4H1 DHRS7B PRPF40A ATP2B4 SLC25A10 GOLIM4 OSBPL8 PLCD3 SLC25A46 TIGD4 ENPP1 HEXIM1 SLC39A9 DOK7 CASP3 PKD1 TECR RAD18 TIMM13 BRI3BP SCAMP3 AP1B1 NCAM1 DNAJC10 SGPL1 SPTLC1 DDX42 PNN TMED5 UTRN WDR3 WDR36 AHCYL2 FKBP4 RBM6 MARCKSL1 SRRM2 LAS1L PNPLA6 COX5A SFXN3 TRAM1 BAX RABL3 NOPCHAP1 NDUFS2 RPL37A ZNF419 TXN RUVBL1 MDN1 EMC4 EMC10 PPT1 ATAD3B SNRPE SSR3 DDX49 UQCR10 TAF2 C1orf52 ERLEC1 PGAM5 SSR4 SF3B2 ZNF117 SPTBN1 TPP1 U2AF1 LMF2 ESYT2 VMP1 HSPA1A NDUFA3 DEGS1 FRA10AC1 ASPHD2 SCNM1 SENP3 TMEM214 OCLN MESD MIF POLR2A DNAJA2 PABPC1 PRKCSH STRAP FDXR HDGFL3 RANBP1 PCNA HELLS ERGIC1 FKBP11 HNRNPLL DPF2 FREM3 GALNT7 MYH10 SLC5A10 RPL19 RPLP1 EMG1 CPSF3 CHORDC1 ACAT1 SND1 GK CMTR1 TAF10 ACAA2 RHOT2 GPD2 RPL5 GATAD2B PPIL3 MAOA PRAF2 NHSL3 WDR33 LPCAT1 DAD1 AKAP8L SEC22A SF3A1 H2BC17 PCBP1 BCAP31 STT3A MED1 HNRNPF ZNF384 CFAP20 ARCN1 DHX9 RSRC1 MT-CO1 SMU1 ATP5F1C H2AZ1 GTF3C2 MRPL42 SPEG RCN2 ATXN2L UQCRC2 RAB1B CWC15 ABCF2-H2BK1 NUP133 PLPP6 SLC25A33 C5orf15 TMEM232 RPL8 SHMT2 RPL13 DCAF7 SFPQ RPS7 ALG14 DEK RBM27 RPS4X TIMMDC1 SAMM50 SDF2L1 LAMP2 DNAJC8 MRPL46 DLST H2BC11 PSMC3 MRPS18B RFC1 CD9 ARL8B REEP4 TPT1 RPS16 TIMM50 DDX47 RPL12 SRSF3 PTCD3 RHOG CCDC97 GSE1 HACL2 NUFIP2 LBR NF2 USP9X WBP11 HDAC2 MYL12B CSE1L FANCI ATP5PF NUBPL RDH11 DHCR24 PIH1D1 MRPL45 GNPAT GAPDH TMX3 MTFP1 PPIF ITPRID2 ARID1B RABAC1 HDGFL2 ARID1A ERLIN1 NOC4L LRRC59 SIGMAR1 SGPP1 FKBP2 PSMD2 ZC3H18 TJP1 ALG3 DYNLL1 FAM3C SLC38A2 SCO1 MACROH2A1 UBP1 MT-ND5 CHAMP1 CACTIN TMEM230 PPP2R1A GNL3 HSD17B10 EIF5 FDFT1 NOL9 EDEM3 C1orf35 ZC3HAV1 PHAX RAB31 PPIL2 HAX1 DNAJA1 LAMP1 STX10 NOP56 CDC73 CEPT1 UBE2O L3MBTL3 RBBP4 ZNF326 SNU13 CD96 PNISR SLC35A2 CYB5B POLR1H COA3 HADHA ARNT EXT2 RPL18A CNIH4 AP3D1 NCOA5 NAPA THOC2 RABEP2 RBM25 STT3B ACTBL2 MPV17L2 IDH3B EI24 SLC25A6 SPNS1 S100A9 LMBRD1 GCN1 PHB2 GOLM1 SUPV3L1 SLC35B4 CCDC124 ATP13A1 P4HA1 GPI LRPPRC SLC16A1 NDUFA5 EIF3C APMAP EIF3B MTA1 BAG2 NCBP1 NIFK SELENOH NPTN KPNA4 YAF2 ZRANB2 DNAJB11 AMFR ATP6V0C ATP2B1 CD63 MPZL1 DDB2 MBOAT7 NSF HSPA6 AP1G1 TM9SF2 WDR82 CCAR1 RACK1 LSR GPALPP1 MBOAT2 PIGS FAF2 KPNA1 PTDSS1 ATP5ME LDHA RPS3 ELOA PDK1 SAMD1 TOR1AIP2 WRNIP1 SCAMP1 TMED2 RNF40 DLG3 TMEM126A DDX46 TRAF7 ATL1 SLBP SEC61A1 EXOSC10 HNRNPD CCDC157 NOP2 EMC2 SRSF9 SRPRA ACSL1 PRDX4 MRPS16 STX12 PGAM2 YIF1B CYC1 RPL24 PON2 DNAJC1 RPS29 DHX30 SOAT1 PCBP2 BRD3 TUBB3 MFAP1 CDK5RAP3 ACTL6A OTOF RPTOR RPS8 SNRNP70 RAB18 TAOK2 HSDL2 DR1 TP53 HSPE1 PLEKHG3 U2AF2 ATP5MC1 SRSF2 CBX1 SCFD1 API5 EBNA1BP2 OPA1 BTF3L4 FASN PRPF19 CLPB ZNF143 TAF9 BPNT2 SMARCB1 GALC ZC3H14 NAT10 TUBA1C QARS1 DDX39A CLPTM1 NUP88 RPS13 MCM6 CCDC47 LETM1 MCAT PRDX1 TSPYL1 RPL15 HSPA9 UIMC1 JMJD6 SDHB TAF15 TMEM14C NIPSNAP1 AGK DDX19B RTCB ANP32E FAM162A GSPT1 NR2F1 UBAC2 SLC25A4 HNRNPL EIF1 ARL6IP5 CSNK2B EIF3A EIF2A HSPD1 ATAD1 ANKLE2 MRPL14 PRC1 HSP90AA1 SYMPK NACA ZMPSTE24 SPCS1 ACTN4 WDR46 RPL22L1 MMGT1 SCAF8 WAPL GPKOW PPIH RETSAT MGST1 PREB TMEM201 ZCCHC8 EPRS1 CCAR2 MED12 TLCD3A KTN1 AHSA1 COPB1 CCNT1 ACSL3 NUP188 SART3 RAB5B LNPK H2BC26 UBAP2L TMEM160 ALDH3A2 TOMM40 MED29 COX6A1 GOT2 BASP1 SFXN1 PCF11 TMEM97 RAN SNRPF TM9SF3 CLPTM1L MSMO1 RPS10 FUS HSP90B1 RABL6 ASPH PDCD6 TACO1 RBMX COX15 TYMP MCM3 DPY19L3 NUP98 TSFM H3-7 MRPS31 POLR2H XPO1 LEO1 SLC12A2 FRG1 KDSR CHD4 UBE2I ELOC LORICRIN SNRPG PPIB MPG CFAP46 SMARCAD1 PSMC6 GEMIN4 SPINK5 RAB8B ATP6V0A1 POMGNT2 DPY19L1 GDPD1 AQR ATP5PO PSMD1 EIF3G PPIA SPIN1 IRS4 MICOS13 TERF2IP ATP5MG EXOSC4 ILF2 DERL1 RSRC2 TMBIM1 CYB5R1 MBLAC2 MRTO4 TRAP1 DLD PAK4 TMEM109 MGST3 DNAJC2 PODXL2 NPEPPS RPL14 UQCRH IQGAP1 MYO19 FIGNL1 NT5C3A SMARCA1 EPHX1 CNBD2 BYSL NCEH1 PDAP1 TOP1 SET UTP4 SEC63 PAF1 RPL23A VDAC2 AP3B1 SNRNP200 CHCHD3 TAF8 PSPC1 MTPAP MTA2 PRPF4 SRSF10 CISD1 PQBP1 PPFIBP1 MICU2 SSR1 SEC22B CLASP2 NDUFB11 QPCTL GJA5 SMARCE1 ELAVL1 P4HB H2BC12 NDUFV2 NDUFS3 DDB1 CCT4 RAE1 FADS2 CCT8 TCERG1 LSM4 TIMM44 TUBG1 ITGB1 SNRNP27 RAP1B ROMO1 BUB3 POLR2F TMEM161A PTPN1 COX5B SIN3A SCO2 RPS17 MRRF MTX2 ABCD3 PSMD4 CHD8 CC2D1A EIF2S3B THOC1 ATG9A COX7A2L CTNNBL1 BMS1 FNBP4 CHCHD6 BRD2 NONO MBD3 PNKD VAMP2 DMAC2L ANO10 METTL8 HNRNPUL1 PFKP COXFA4 RALA PIN4 PRDX2 SMARCA2 TMC3 NIPBL TSLIG3A PDIA5 NOP14 SLC25A1 NDUFV1 RAB11A NHERF1 EFTUD2 AFG3L2 SETD3 GOLGA6L2 DNAJC11 ZNF787 LRRC47 PA2G4 DNAJA3 STX7 TMEM65 ATP5PD GTF2H3 SEC62 GOLGB1 CPSF7 NDUFA9 WTAP MED15 RPL10A PVR RBM28 TUBA8

Column: EMBR-24-e55345-s012.xlsx-A3SS_ARID1A-Unnamed_1; EMBR-24-e55345-s012.xlsx-A3SS_ARID1A-Unnamed_2
Caption: ARID1A and ARID1B, respectively, as compared to the scramble siRNA‐treated cells (Fig 5G; Dataset **EV6**)  Dataset EV6  Click here for additional data file
Genes (28): NSFL1C TMX2 RPL22L1 DDX39B HDAC8 DPH1 EMC9 DNAJC10 MIER1 RABL2A RSRP1 SMTN DDX42 MMAB SUPT20H TAF1D ABCD4 SLC35B1 EIF4B WSB1 CRACR2A RPS24 SETMAR DDX3X TEDC1 BPHL OFD1 PPP2R2D

Column: EMBR-24-e55345-s012.xlsx-A5SS_ARID1A-Unnamed_1; EMBR-24-e55345-s012.xlsx-A5SS_ARID1A-Unnamed_2
Caption: ARID1A and ARID1B, respectively, as compared to the scramble siRNA‐treated cells (Fig 5G; Dataset **EV6**)  Dataset EV6  Click here for additional data file
Genes (42): GABPB1 OSGEP MTO1 UBAP2L CNBP RPS3 ABHD17A RSRP1 SMUG1 SLU7 AKR1B1 FXR2 MRPS11 DHRS13 RPS12 PILRB SMARCC2 MAP3K9 CDC42SE1 PAXBP1 ZCCHC17 HOOK2 AKAP8L MATR3 RPL10A TIA1 PARP6 FAAP20 NCBP2 TXNDC9 SSR2 PABPC4 ERCC3 RPL13A RPL35A UFD1 MRPL55 TRMT6 THOC5 NFATC4 EIF3F KLC1

Column: EMBR-24-e55345-s012.xlsx-MXE_ARID1A-Unnamed_1
Caption: ARID1A and ARID1B, respectively, as compared to the scramble siRNA‐treated cells (Fig 5G; Dataset **EV6**)  Dataset EV6  Click here for additional data file
Genes (31): TPM1 RBM6 ITPA HNRNPC TIPIN MACROH2A1 NRN1 NPM1 PABIR3 TTC23 MATR3 NT5C2 LRRFIP1 FYN EIF4A2 TYW3 PSAP MRPL55 RPL13A DYNLL1 MFF P4HA1 HNRNPA1 AGTRAP RTN3 TMBIM6 SEPTIN2 KIF23 CAPN7 IDH3B SMG7

Column: EMBR-24-e55345-s012.xlsx-MXE_ARID1A-Unnamed_2
Caption: ARID1A and ARID1B, respectively, as compared to the scramble siRNA‐treated cells (Fig 5G; Dataset **EV6**)  Dataset EV6  Click here for additional data file
Genes (30): RTN3 NPM1 P4HA1 MATR3 TIPIN RBM6 IDH3B MFF NRN1 MRPL55 MACROH2A1 TMBIM6 LRRFIP1 NT5C2 ITPA TTC23 DYNLL1 TPM1 SMG7 KIF23 PSAP TYW3 AGTRAP HNRNPA1 EIF4A2 RPL13A FYN CAPN7 HNRNPC PABIR3

Column: EMBR-24-e55345-s012.xlsx-RI_ARID1A-Unnamed_1; EMBR-24-e55345-s012.xlsx-RI_ARID1A-Unnamed_2
Caption: ARID1A and ARID1B, respectively, as compared to the scramble siRNA‐treated cells (Fig 5G; Dataset **EV6**)  Dataset EV6  Click here for additional data file
Genes (96): ABHD14A-ACY1 ATF3 EMD BCAM MTA1 PCYT1A TNK1 SLC33A1 JTB FASTK STARD3 DYNC1LI1 LIMS2 GOLGA8B TJAP1 SEMA3B QKI COQ8B BRD9 ZFYVE19 RPS9 MAGOHB RACK1 ARHGDIA ZSWIM7 ANAPC5 HPS4 NONO ARFRP1 ARHGAP4 RPL17 RSRP1 RSRC2 HNRNPH1 CDC42SE1 COMMD3 REX1BD RBMX CFAP20 PRP4K ATF4 COG4 RPS24 YDJC ARHGEF1 NPHP1 DDX3X RPL18A ITGB1BP1 ASAH1 SFT2D1 SAFB MOK TRABD HNRNPH3 PSMB4 RPL10 RPL13A BAX DNAJC2 SLC25A3 DMKN HMG20B NDUFS2 DRG2 GTF2H4 PTGR2 DPH1 MACF1 DMAC2 DDX39A MAP3K12 NAA25 TSPYL2 NUP54 EIF4G2 PIGQ HMGN1 SRSF1 TIAL1 FUS WDR83 DUSP28 GPS2 FSAF1 CD55 NOP53 LSR ABHD17A XBP1 CLK1 SHMT2 INO80E PPP4C QTRT1 AKR1B1

Column: EMBR-24-e55345-s012.xlsx-SE_ARID1A-Unnamed_1
Caption: ARID1A and ARID1B, respectively, as compared to the scramble siRNA‐treated cells (Fig 5G; Dataset **EV6**)  Dataset EV6  Click here for additional data file
Genes (293): AGTRAP ETFA ZNF559-ZNF177 SNRNP70 AKAP8L GRB10 PTPMT1 PDE8A ESS2 ZC3H14 TMEM168 ANKRD37 RMP64 COPB2 AXIN1 SUZ12 C4orf36 EIF4A2 SLC44A3 RASGEF1B FAHD2A PRELID3B USP8 PARP8 ZSWIM7 DCLRE1C NOL8 MRPL32 MIPOL1 SLC50A1 PHF20L1 FBXO9 SRSF2 TSFM KCNC4 PISD RAB25 VEZT KATNBL1 TOP3B NRN1 WNK1 UTP6 GGCT PUS1 DNAAF2 KIF23 LUC7L CFAP20 DHX9 CDC45 PRPF39 HDAC10 GULP1 MRPS18C MACROH2A1 EEF1AKMT3 NDUFS1 TIMM8B TEX14 TIPIN RBM39 XPO1 WARS1 DENND10 PLD3 CDK16 WAC NAA16 CENPE DBR1 HNRNPD FNTB UNC119 NAXD ACIN1 RBM23 CDC25B TIAL1 FGFR1OP2 RPS16 ZNF180 CAPN7 ILDR2 VCAN BORA ADGRL2 KCTD5 RFC5 NUP62 POLA1 CR2 TOM1L1 BROX FXR1 PPP1R35 SYNGR2 NMNAT3 PIGG IDI1 NT5C2 MCM3 RNF13 SETD5 SUGP2 MATR3 THOC5 MYO19 EXOG SLC38A6 SGCE CEP164 PRP4K GABBR1 COASY GLA PPP1R2 RBM6 TIMMDC1 TRAF4 SRSF6 MRRF TYW3 CASP8AP2 TPM3 VWDE UBP1 RPS9 GINS1 ALG13 ABCD4 BIRC5 ITGB1BP1 PPIA RAB1A PACRGL P2RX5 NSRP1 DNAJC19 YPEL5 LYSMD4 POFUT2 SRSF1 PRPSAP2 PDCD5 P3H3 NBPF15 ZFHX3 MIX23 MARCHF8 TMCO6 MFF KXD1 CARF TCF7 ZFP64 FBXO28 HNRNPH1 HMGN1 ARPC4 SNRPA1 FDPS EOGT MMAB HM13 TPM1 TRA2A SEPTIN2 HNRNPDL ERP29 DOCK3 DDX3X DNAJC7 TWF1 PACSIN2 RPS24 TRA2B PPP2R5C TCP1 ST3GAL5 JPT1 MYL6 RTN3 MAP7D1 SH3YL1 TAF15 NPM1 CSNK1D MPI COL13A1 STX3 SMG7 HNRNPM SAP30BP GATAD2A CAPS2 CDC25A EWSR1 C5orf34 MTA1 DHX15 PPIL3 ANKAR IKBIP RWDD1 KCNMA1 ZNF711 FYN CUL7 PILRB DEDD2 SENP3 VPS13A ZNHIT3 COMMD3-BMI1 BCLAF1 SRSF3 PPRC1 HMGN3 ZNF7 EIF4G2 RUBCN TMEM94 OTUD6B PWWP2A P4HA1 CCZ1B MROH6 PHF20 C1orf52 SRSF7 MTMR11 CPAP HMGCS1 PUF60 SAFB SLX4IP MRPL55 THEM4 C11orf58 GPR155 ZNF326 TEX30 IQSEC2 SCRIB UBXN11 HDAC7 HNRNPH3 SRP9 POC1B CENPU PRKAA1 ATP5F1C BTBD1 DLGAP5 SRRT GOLIM4 ZNF207 CDC16 FLNC BCAS2 PPM1D SHMT2 NUP58 LUC7L3 AK2 MAX PHGDH EPN2 B3GALNT1 TASP1 RMND5B SF1 SLC25A29 RAD51C RHBDL3 FUS MRPL1 MCM9 SLIT2 QTRT2 MAGOHB PSAP RPL17 ANXA11 SGCB FERRY3 KAT5 DDB2 SMARCC2 DDX39A PTGR2 KHDRBS3

Column: EMBR-24-e55345-s012.xlsx-SE_ARID1A-Unnamed_2
Caption: ARID1A and ARID1B, respectively, as compared to the scramble siRNA‐treated cells (Fig 5G; Dataset **EV6**)  Dataset EV6  Click here for additional data file
Genes (293): SLC38A6 NRN1 P2RX5 SNRPA1 ALG13 MFF MROH6 COMMD3-BMI1 FLNC RMP64 ATP5F1C PPP1R2 SMARCC2 NBPF15 MIX23 SUZ12 MAGOHB RUBCN HNRNPM PRKAA1 RPS24 C1orf52 DDX3X PISD CENPE EPN2 SLC50A1 P4HA1 VCAN KXD1 ANKAR GRB10 POFUT2 FDPS PACSIN2 TIMMDC1 NMNAT3 RPS9 MIPOL1 PSAP PTPMT1 KIF23 RBM23 UBXN11 KLHL23 DHX15 IDI1 BROX RHBDL3 TYW3 WARS1 HMGN1 PDE8A ESS2 DDB2 MACROH2A1 PRELID3B MTMR11 YPEL5 ZNF207 CASP8AP2 SUGP2 TRA2B ADGRL2 SAFB TOM1L1 NSRP1 ST3GAL5 DOCK3 SCRIB ZNF326 MRPL32 SLX4IP SGCE TPM3 MCM3 FUS ZNF711 ZNF7 ITGB1BP1 SH3YL1 FBXO28 HOMEZ DENND10 GATAD2A MAP7D1 PHF20L1 FYN ANXA11 PDCD5 WNK1 VWDE RAD51C SNRNP70 BIRC5 THEM4 DEDD2 XPO1 SRSF2 PLD3 HNRNPH1 EXOG KHDRBS3 TASP1 BORA PTGR2 TCF7 MATR3 AGTRAP RMND5B CAPN7 SLIT2 RAB1A ZC3H14 RBM6 CEP164 TIMM8B PPIL3 ZSWIM7 RPS16 CDC25B LYSMD4 HDAC7 EIF4G2 IQSEC2 THOC5 STX3 ACIN1 B3GALNT1 GPR155 DHX9 CUL7 GINS1 HMGN3 NAA16 TOP3B BCAS2 LUC7L MRRF POLA1 ZFHX3 RPL17 SENP3 C5orf34 DCLRE1C NUP58 MTA1 MCM9 EEF1AKMT3 USP8 GULP1 VEZT ZNHIT3 KCNC4 FBXO9 FAHD2A CFAP20 PUS1 TSFM RAB25 PACRGL C11orf58 SRSF1 TWF1 PILRB SHMT2 PPRC1 HNRNPH3 COPB2 TIPIN IKBIP TMEM94 SAP30BP AK2 HM13 RWDD1 PHF20 RBM39 PPIA RNF13 MYL6 TAF15 SRSF7 PARP8 MRPL55 KCTD5 MPI CR2 TEX14 GGCT ARPC4 CDC45 P3H3 ZNF180 TEX30 PRP4K SRRT ZFP64 DLGAP5 HNRNPDL MRPL1 CARF PHGDH TMEM168 TPM1 ERP29 RASGEF1B SRSF6 ABCD4 NAXD TIAL1 DBR1 SLC44A3 PPM1D UNC119 ZNF559-ZNF177 MRPS18C WAC PPP2R5C SYNGR2 KAT5 SF1 CAPS2 PUF60 NT5C2 AXIN1 DNAJC19 MAX HNRNPD ILDR2 NUP62 RTN3 PPP1R35 BTBD1 KATNBL1 TRAF4 CSNK1D SLC25A29 CDC16 CENPU SGCB DNAJC7 MMAB GABBR1 CDC25A EOGT SRSF3 RFC5 NOL8 TMCO6 SMG7 NDUFS1 FXR1 FNTB UTP6 JPT1 OTUD6B PIGG DDX39A HDAC10 GOLIM4 SETD5 PWWP2A HMGCS1 FERRY3 QTRT2 UBP1 ETFA NPM1 VPS13A EWSR1 C4orf36 KCNMA1 MYO19 GLA CDK16 DNAAF2 POC1B CCZ1B CPAP ANKRD37 FGFR1OP2 COASY SRP9 AKAP8L BCLAF1 PRPSAP2 EIF4A2 COL13A1 TRA2A TCP1 LUC7L3 PRPF39

Column: EMBR-24-e55345-s012.xlsx-A3SS_ARID1B-Unnamed_1; EMBR-24-e55345-s012.xlsx-A3SS_ARID1B-Unnamed_2
Caption: ARID1A and ARID1B, respectively, as compared to the scramble siRNA‐treated cells (Fig 5G; Dataset **EV6**)  Dataset EV6  Click here for additional data file
Genes (78): DDX3X EMC9 DNAJC10 SLC27A1 INTS11 DDX39A ZNF169 RAD52 TOE1 ZNF711 CNTROB RSRP1 MVD UBAP2L BLM MED24 COPS3 TRIM39 PRXL2B ZNF76 RNASET2 RPL22L1 EIF4B COMMD4 FCF1 TRMU GIT2 BCOR TMX2 CLINT1 ANKHD1 SHMT2 SSBP2 SLC35B1 CDC27 SLC75A1 DMKN DNAJC12 SKIC8 WSB1 KSR1 GOLGA7 LRRC75B DDX42 TIAL1 TSC2 SECISBP2 RHBDF1 SLC37A3 RASSF8 FAM111A OFD1 AUP1 TRIM26 MTFR1L UBE2D3 STK36 BRD9 UNC50 CIRBP ZNF226 INTU SRSF5 HECTD1 FUBP1 SUGP1 FAM135A CARS2 ZNF227 PRR5 SLC35H1 MOV10 PLXDC1 PPP1R9B CPSF4 NSFL1C PFN2 SPG7

Column: EMBR-24-e55345-s012.xlsx-A5SS_ARID1B-Unnamed_1
Caption: ARID1A and ARID1B, respectively, as compared to the scramble siRNA‐treated cells (Fig 5G; Dataset **EV6**)  Dataset EV6  Click here for additional data file
Genes (110): RALGAPA1 DNAJC17 RAD52 GALNT16 EIF3F ZNF606 MBD5 NFATC4 FBXW5 SAFB2 AP4M1 TAMALIN PNPLA8 NCBP2 CNOT1 MADD ADISSP DMKN DDX51 ITFG2 ERCC3 CLMN WTAP SASH1 PABPC4 GPRASP3 RPS12 RDH13 MAP3K9 UMPS PARP6 HNRNPC RFC5 SRSF1 ANKRD13B RFNG CEP170 PFKM RPL3 COCH PAXBP1 MDK RPL35A GET1 SREBF1 IL17RC EXOSC2 SMARCC2 SLU7 SMC4 MOK TWNK ZMYND8 NPEPPS DCUN1D4 SMARCB1 TXNDC9 WWC1 ZNF384 NF2 GABPB1 HSD17B7 RPS3 EOLA2 FASTK PHRF1 ABHD3 CENPT RPL13A ABHD1 MAEA RSRP1 FAM184A OS9 CNN2 PLD3 UBAP2L TCF3 BDH2 RPL10A RPL12 SMG7 ZNF641 CWC25 THOC2 THOC5 FOXN3 SPG7 KLC1 LIG1 PAX6 CNBP MALT1 ENGASE KAT2A PHPT1 PTGES3 BRPF1 PPIH GOLGB1 IMPA2 HMGN2 MATR3 MRPL55 TIA1 ASCC1 FANCA EXOSC10 AKR1B1 OSGEP

Column: EMBR-24-e55345-s012.xlsx-A5SS_ARID1B-Unnamed_2
Caption: ARID1A and ARID1B, respectively, as compared to the scramble siRNA‐treated cells (Fig 5G; Dataset **EV6**)  Dataset EV6  Click here for additional data file
Genes (111): PHPT1 IL17RC TCF3 FASTK OSGEP HMGN2 ITFG2 RSRP1 NCBP2 ABHD1 MAP3K9 FOXN3 SREBF1 NF2 SASH1 ZNF384 HNRNPC MADD PPIH MALT1 BRPF1 RALGAPA1 ASCC1 SMG7 RAD52 RPS3 RPL35A ABHD3 MAEA FANCA CWC25 RDH13 RPL13A WTAP CNOT1 EOLA2 PAXBP1 ZNF641 SRSF1 NFATC4 CENPT GOLGB1 GALNT16 TIA1 SPG7 TAMALIN OS9 FBXW5 EIF3F ANKRD13B MRPL55 GPRASP3 SMARCB1 MATR3 PAX6 ZMYND8 HSD17B7 ENGASE SAFB2 IMPA2 NPEPL1 PLD3 FAM184A PABPC4 SMARCC2 KLC1 COCH AKR1B1 PNPLA8 UMPS ADISSP DNAJC17 KAT2A TWNK GET1 CNBP MDK MBD5 PHRF1 AP4M1 PTGES3 RPL12 EXOSC10 SLU7 CEP170 GABPB1 DDX51 SMC4 CLMN NPEPPS RFC5 CNN2 WWC1 THOC2 PARP6 EXOSC2 THOC5 UBAP2L ERCC3 LIG1 RPS12 RPL3 RFNG DMKN PFKM BDH2 MOK ZNF606 TXNDC9 RPL10A DCUN1D4

Column: EMBR-24-e55345-s012.xlsx-MXE_ARID1B-Unnamed_1
Caption: ARID1A and ARID1B, respectively, as compared to the scramble siRNA‐treated cells (Fig 5G; Dataset **EV6**)  Dataset EV6  Click here for additional data file
Genes (58): LUC7L SMIM7 BLOC1S5 ABCD4 FHIT NEDD8-MDP1 TAF1C ACAP3 OFD1 DMKN TCF3 ZNF518A MRPL55 LCORL CENPX PDE9A HARS1 RPS9 ACYP1 NSRP1 P4HA1 CRLS1 PIGP ENDOV PAX5 MALT1 MAPK10 CENPU ACTN4 KIF23 MORF4L2 METTL6 COPS3 BBOF1 FAM135A TMEM14B FAM228B ALG5 CAPN7 HMGN2 SLC25A19 ZNF875 SEPTIN2 MFF RBM23 NIN RPL18A WNK1 UBA2 QRICH2 EIF4A2 CDC25B TMEM259 ZNF711 DNM2 TRMU HNRNPA1 RBM6

Column: EMBR-24-e55345-s012.xlsx-MXE_ARID1B-Unnamed_2
Caption: ARID1A and ARID1B, respectively, as compared to the scramble siRNA‐treated cells (Fig 5G; Dataset **EV6**)  Dataset EV6  Click here for additional data file
Genes (57): DMKN CENPX CENPU EIF4A2 NIN ZNF711 COPS3 HNRNPA1 PAX5 TAF1C TMEM14B UBA2 ABCD4 CDC25B CRLS1 BLOC1S5 MORF4L2 TRMU MRPL55 CAPN7 P4HA1 MALT1 RPS9 ACYP1 WNK1 RPL18A SMIM7 BBOF1 ACAP3 LUC7L FAM228B FHIT RBM6 TMEM259 SLC25A19 PIGP LCORL HMGN2 NEDD8-MDP1 HARS1 ALG5 PDE9A FAM135A DNM2 KIF23 MFF OFD1 ENDOV ACTN4 MAPK10 NSRP1 RBM23 METTL6 ZNF875 ZNF518A QRICH2 TCF3

Column: EMBR-24-e55345-s012.xlsx-RI_ARID1B-Unnamed_1
Caption: ARID1A and ARID1B, respectively, as compared to the scramble siRNA‐treated cells (Fig 5G; Dataset **EV6**)  Dataset EV6  Click here for additional data file
Genes (349): GMPPA RACK1 ARHGAP4 STARD3 EFTUD2 TMEM234 SH3BP2 DENND5A LDLRAP1 HNRNPU CWC15 RBM8A RSRC2 NELFCD ZMYM5 CAPN1 ZMIZ2 TAP1 ZFYVE19 MTA1 AUP1 MLXIP BRD2 RTTN KLC2 LIMS2 RAB24 SLC75A1 GGA3 RANBP1 CIRBP TOP3B DMKN AMT CLK1 HMBS FAM219B NDUFB10 DNMT1 PLCB2 XPNPEP1 JAG1 MAT2A GAK DDX51 EIF4A1 DDX3X CTC1 NPHP1 SETD5 SRSF7 PSRC1 CLCN7 SRRM1 SLC33A1 CDK5RAP3 CLMN CDC37 OAZ1 REX1BD NMRK1 ORC2 DEDD CAPN2 QRICH1 LMLN FBXO9 CFAP20 MRPL28 IFT140 EXOSC8 GRK2 DDX41 CYP4V2 CLPP RNF213 ATXN2L NOP56 RPL17 COLEC12 NDUFA10 HSF1 GSS THAP7 PNCK SAFB HNRNPL TM7SF2 POMT1 PSME2 LEMD2 GRM4 RBM6 SMTN CPSF7 KRI1 SELENBP1 RBM25 COCH IL17RC PTMA NEK9 PNPT1 SEMA3B CENPX ZNF76 CFAP70 GGNBP2 KAZN NR2C1 NCKAP5L COG4 TAF1C XBP1 LONP1 GUK1 MARCHF6 XPOT DDX39A ELAC2 PCSK7 ARHGAP21 PRRC2A NFATC4 SPG7 FAM50A ANKRD13B COMMD3 HEXD BRD9 KIZ SPTAN1 EXOC3 RIOK1 CNOT3 PI4KA ABHD17A MAMDC4 TXNRD2 PRP4K EIF2B5 PIGQ SRSF1 NOP53 BMI1 ARGLU1 ARFGAP1 USP16 FGFR1 CHTOP RABGGTA DDX5 PRPF39 ABHD14A-ACY1 ZSWIM7 INTS11 VPS28 MAP2K2 DUS1L FZD6 LZTR1 DDX39B DGCR8 TMEM98 PSMD13 SRSF5 IKBKB ATF3 JTB RPL13A UBL5 DDX11 DMAC2 PISD WAC BRAT1 NDUFS2 SPAG5 ENO2 NARF GATD1 SNRNP25 ATF4 RBM39 AKR1B1 TTC14 ZWINT DPM2 RENBP CARS1 RPS9 MRPS22 DHX57 SMARCC2 NUP85 OGT SLC37A4 NAA25 PRC1 CENPT NUMA1 CLPTM1L MAN2A2 SLC47A1 RSRP1 CNTROB HMGN2 ARHGEF4 PDLIM4 CCDC82 MACF1 PMPCA PSMB4 HPS4 ANAPC5 ECI2 UNC45A HSD17B4 RNF126 ARFRP1 MLF2 RAD54L2 FSAF1 ARHGEF1 MSL3 TPCN1 USP42 TTC31 SUN1 RHOT2 DNAJC11 STX18 PCYT1A E4F1 ADAR COPA SREK1 DDX47 MCRS1 RPL10A FASTK AKAP8L OS9 CC2D1B NECAP1 CERS4 MOV10 MAGOHB METTL17 AP3D1 DKC1 NKTR GLS2 PTBP1 OSBPL2 TCF4 USP14 PIDD1 TJP2 UBE2T VPS51 DNAJA3 TAB3 EDC4 RFNG AKT2 SFT2D1 LPCAT4 NDRG4 PICK1 EMD EIF4G2 NR2C2 BRF1 PNISR RPL18A TMEM175 DCTN1 DBNL KRABD2 GOLGA2 SCARB1 SF3A2 SEC14L2 PDXDC1 DDB2 DSN1 DPH1 NACA NISCH MMS22L OTUB1 DDX17 NONO PFDN5 AP1G2 COPS5 RBM5 RHBDF2 ZNF248 GLG1 ASAH1 CDC42SE1 CASP2 CEP95 CSNK1D CUL9 STUB1 TMEM259 RBMX DNAJB12 HLA-B PPME1 PEX1 P2RX4 TIAL1 THOC1 ESPL1 COL17A1 RNH1 STARD3NL NGDN SLC29A1 L3MBTL2 HNRNPH1 RAD52 DUSP28 NAGK DRC3 DRG2 COP1 ELMO2 FCGRT SLC35B1 CD46 SLC25A3 CACNB4 ARAP1 HMGN1 PFKM P3H1 TSC2 YDJC FLT4 IDI1 HDAC7 MOK EHMT1 ZC3H14

Column: EMBR-24-e55345-s012.xlsx-RI_ARID1B-Unnamed_2
Caption: ARID1A and ARID1B, respectively, as compared to the scramble siRNA‐treated cells (Fig 5G; Dataset **EV6**)  Dataset EV6  Click here for additional data file
Genes (348): NEK9 RPL18A ORC2 PISD DDX3X NOP56 XPNPEP1 RAD54L2 LDLRAP1 GGA3 RACK1 VPS28 MLXIP DUSP28 NR2C2 PICK1 ZNF248 YDJC COCH ABHD14A-ACY1 CIRBP FAM50A DDB2 BRAT1 DNMT1 SLC47A1 TMEM98 SRSF1 GLS2 CFAP20 PIDD1 ARHGEF1 GGNBP2 CDC37 REX1BD SELENBP1 EIF2B5 SETD5 PI4KA BRF1 DDX5 ENO2 BRD2 PPME1 DKC1 AKT2 OGT SF3A2 DNAJA3 IKBKB EXOSC8 RPS9 CDC42SE1 CLMN MAT2A TAF1C CACNB4 SFT2D1 DDX17 STUB1 PFKM TCF4 PNISR SLC25A3 HSD17B4 CAPN1 USP16 HPS4 DSN1 ATXN2L KRI1 ARFRP1 NARF DNAJC11 ABHD17A MSL3 NECAP1 RAD52 HNRNPL HMBS NGDN RNF126 SPTAN1 CENPX PCYT1A DDX51 COLEC12 SAFB SREK1 ADAR ZMIZ2 AMT UNC45A OS9 GOLGA2 GRM4 CARS1 EDC4 NDUFB10 STARD3NL FSAF1 RFNG RPL17 MMS22L CEP95 BRD9 ANKRD13B ELMO2 NPHP1 PIGQ TMEM234 SUN1 HNRNPU HEXD SCARB1 ZWINT LEMD2 ESPL1 CUL9 DRG2 DUS1L FAM219B CSNK1D RSRC2 PTBP1 PRP4K P2RX4 CTC1 DPM2 GAK AKR1B1 PTMA CPSF7 AP3D1 AP1G2 PDXDC1 GSS BMI1 PRRC2A GMPPA HDAC7 MAGOHB DBNL DMAC2 GLG1 ARAP1 EHMT1 PNPT1 EIF4A1 UBE2T METTL17 THAP7 E4F1 DENND5A DGCR8 PSME2 ATF4 UBL5 SH3BP2 TAB3 RBM39 CLK1 USP14 ZMYM5 SLC29A1 NCKAP5L PRC1 COPA CAPN2 ZFYVE19 HMGN1 NFATC4 DMKN TPCN1 HLA-B MAP2K2 ASAH1 SPAG5 RNH1 ANAPC5 EXOC3 NAGK CFAP70 JAG1 IDI1 RIOK1 MCRS1 MRPS22 CENPT SMARCC2 JTB SLC35B1 KLC2 CERS4 QRICH1 TM7SF2 ZNF76 PLCB2 STARD3 RBMX FBXO9 CCDC82 TIAL1 EFTUD2 ARHGEF4 PSMD13 PNCK NMRK1 SMTN RBM25 FZD6 RBM6 KIZ TMEM175 ARHGAP21 TXNRD2 INTS11 AUP1 CASP2 TAP1 RTTN GRK2 CDK5RAP3 NUP85 CLPP DDX39A SRSF5 RHBDF2 DDX11 FLT4 ECI2 IFT140 HMGN2 COMMD3 MAMDC4 CYP4V2 DNAJB12 NONO SPG7 ARGLU1 RNF213 PRPF39 EIF4G2 TTC14 RBM5 FGFR1 CLCN7 HSF1 DDX39B COPS5 DDX47 THOC1 PEX1 ARHGAP4 DEDD RAB24 OTUB1 MACF1 TMEM259 NR2C1 SEC14L2 DPH1 PSRC1 KAZN RANBP1 DRC3 MOV10 RHOT2 USP42 NKTR COG4 PCSK7 SNRNP25 ARFGAP1 ELAC2 SRSF7 GUK1 TOP3B MOK GATD1 IL17RC CLPTM1L RPL10A NISCH CNTROB RABGGTA TSC2 NUMA1 TJP2 COL17A1 RSRP1 CC2D1B OSBPL2 RPL13A PDLIM4 EMD HNRNPH1 LZTR1 CWC15 MTA1 SRRM1 DHX57 SLC75A1 XBP1 PSMB4 CHTOP KRABD2 RENBP LONP1 NELFCD CNOT3 LPCAT4 ATF3 L3MBTL2 LIMS2 ZSWIM7 NDUFA10 CD46 OAZ1 MAN2A2 PMPCA FCGRT COP1 NOP53 DCTN1 SLC33A1 P3H1 PFDN5 POMT1 VPS51 LMLN NACA SLC37A4 MRPL28 STX18 FASTK DDX41 WAC NDUFS2 TTC31 MLF2 SEMA3B NAA25 RBM8A NDRG4 AKAP8L ZC3H14 XPOT
